Gene lists read by software from the paper's tables and supplementary files (Rummagene). Names were converted to human gene symbols, whatever the organism studied; row order is not kept.

Genes (5): MMP9 MMP3 IL10 IL6 GAPDH
Column: 12876_2021_Article_1707.nxml--Gene
Caption: Mannheim, Germany. The methodology employed was based on the previous studies of gene expression [9–**1**]  Primers designs from universal probe libraryIL-1βIL-6IL-8IL-10IFN-γTNF-αMMP3MMP9GAPDH

Paper: PMC8094498
